Paper: PMC9716259
Gene lists read by software from the paper's tables and supplementary files (Rummagene). Names were converted to human gene symbols, whatever the organism studied; row order is not kept.

Column: cd-22-0603_supp6.xlsx-Table_S6-Unnamed_6
Caption: Click here for additional data file
Genes (9): BAP1, BRCA1, CHEK2, MBD4, MITF, POT1, PTEN, TERT, WRN

Column: cd-22-0603_supp4.xlsx-CM_SMG-Supplementary_Table_4_CM_SMG_analysis
Caption: Click here for additional data file
Genes (460): AACS, AASS, ABCB5, ACD, ACSL3, ACSM2B, ACSS3, ADAM18, ADAM20, ADAM28, ADAM29, ADAM32, ADAMTS20, ADCY8, ADD2, ADGRV1, AHNAK, AMD1, ANGPT1, ANK3, ANKRD18A, ANKRD30A, ANKRD30B, ANO4, APBB1IP, APOB, APOBR, ARID2, ARL16, ARPP21, ASXL3, ATAD3C, ATP8A1, B2M, BAD, BCL2L12, BCLAF1, BIRC6, BRAF, BRINP3, C19orf18, C19orf38, C2orf78, C5AR1, C6, C7, CACNA1E, CACNG3, CALCB, CALML5, CALR3, CAMK4, CASR, CASS4, CATSPERD, CBL, CCDC141, CCDC170, CCDC181, CCDC28A, CCNQ, CD163, CD163L1, CD1C, CDH18, CDH20, CDH6, CDH7, CDK9, CDKN2A, CFAP54, CFH, CFTR, CHST4, CILP2, CLEC3A, CLEC4E, CLK3, CLN3, CMYA5, CNOT9, CNTN5, CNTNAP2, COL19A1, COL21A1, COL4A3, COL5A2, COL6A5, COL8A2, COX7B2, CPA3, CPXM2, CREG1, CSMD1, CSMD2, CSMD3, CTNNA2, CTNNB1, CUL5, CYFIP1, CYLC2, CYP2C9, CYP4F12, CYP4Z1, CYP7B1, DBN1, DCC, DCDC2C, DDIT4L, DDX3X, DKK4, DLGAP3, DMBT1, DNAH10, DNAH11, DNAH14, DNAH3, DNAH5, DNAH6, DNAH7, DNAH8, DNAH9, DPCD, DSCAM, DSG1, DSG4, DSP, DSPP, DST, EBNA1BP2, EEF1AKMT3, EIF1AX, ELMO2, ELOA2, EPHA6, ERICH3, ERN1, FABP1, FAT3, FAT4, FCRL5, FLG, FLG2, FMO2, FOSB, FRAS1, FREM1, FREM2, FREM3, FSIP2, FYB2, GABRE, GAL3ST1, GAL3ST3, GALNT13, GCSAML, GDA, GDF2, GHR, GIMAP8, GLRB, GNAI2, GPN1, GPR139, GPR85, GRIA2, GRIN2B, GRM3, GRM7, GSDMA, H1-4, H2AC16, HBD, HCN1, HCRTR2, HDAC9, HMCN1, HS3ST4, HTR3E, HTR4, HYDIN, IBA57, IDH1, IFRD2, IK, IKZF2, IL37, ILDR1, IMPG1, INAVA, INTS1, ISM2, ITGB3, IVL, JMJD8, JSRP1, KBTBD8, KCNB2, KCNH5, KCNH7, KCNK1, KCNK15, KCNMB2, KERA, KIAA1217, KIAA1549, KLHL13, KMT2B, KMT2D, KNSTRN, KRTAP27-1, LAMP5, LCN8, LRP1B, LRRC49, LRRC4C, LTN1, LYST, MAGEA10, MAGEA12, MAGEA3, MAGEA4, MALRD1, MAP1LC3B, MAP2K1, MAPK4, MB, MCTP2, MEAK7, MECOM, MGAM, MIP, MNDA, MOG, MORC1, MRAP2, MRGPRX1, MROH2B, MTCL3, MUC16, MUC19, MXRA5, MYH1, MYH2, MYH4, MYO18A, MYO18B, MYO3A, MYO5B, NEB, NF1, NFKBIE, NIPBL, NLRP12, NLRP13, NLRP4, NLRP5, NPAP1, NPSR1, NRAS, NT5C1B, NT5C1B-RDH14, NWD1, NXPH1, OASL, OOEP, OPRM1, OR10R2, OR11H1, OR13C4, OR1B1, OR1F1, OR1N1, OR2AP1, OR2G3, OR2L5, OR2M2, OR4C15, OR4C3, OR4C46, OR4C5, OR4M1, OR4M2, OR4N2, OR51E2, OR51M1, OR51S1, OR51V1, OR52E8, OR56A3, OR5AS1, OR5B21, OR6C2, OR9A4, OR9I1, ORM1, OTOL1, P3H2, PAH, PAK5, PAPPA2, PBRM1, PCDH15, PCDHA10, PCDHA13, PCDHA3, PCDHA5, PCDHA7, PCDHGA1, PCDHGB1, PCED1B, PCLO, PCSK5, PDCL2, PDE7B, PDILT, PEG3, PENK, PGM2L1, PIK3C2G, PKHD1L1, PKIA, PKP2, PLB1, PLCB4, PLCXD3, PLCZ1, PLPP3, PLXNC1, PPIAL4G, PRAMEF10, PREX2, PRKCB, PROKR2, PROS1, PROX2, PSD, PSENEN, PSG2, PTEN, PTPRQ, PTPRT, PTX4, RABL3, RAC1, RASA2, RB1, RBFOX1, RBM47, RELN, RGS6, RGS7, RGS7BP, RMI2, RNASE13, RNF133, RPL10L, RPL8, RPLP2, RUNX1T1, RYR1, SACS, SALL1, SAMD9, SAXO2, SCAND3, SCN10A, SCN11A, SEMG2, SERPINB4, SGMS1, SHISA9, SIGLEC9, SIPA1L2, SLC12A5, SLC44A5, SLC8A1, SLC9C1, SLCO1B3, SNCAIP, SORL1, SPAG17, SPATA19, SPINK5, SPOCK3, SPRR4, SPTA1, ST6GAL2, STAB2, STARD4, STON1-GTF2A1L, SULF1, SULT1A1, SULT6B1, SYNE1, SYT10, TAF1L, TAOK1, TAS2R1, TAS2R41, TBC1D13, TET2, TEX15, THSD7B, TIMM13, TMEM151A, TMPRSS11B, TNRC6B, TOR1AIP1, TOX2, TP53, TPT1, TPTE, TRANK1, TRIM64B, TRIM77, TRIML2, TRPC7, TRRAP, TSLIG2, TTC9C, TTN, UBE2W, UBFD1, UGGT1, UNC13C, UNC5D, UNC79, UNC80, USH2A, USP17L2, USP34, VAT1L, VGLL1, VWA3B, VWA5B1, WDFY4, WDR49, WDR87, WFIKKN2, WHR1, WNT3, XIRP2, ZBED4, ZFHX4, ZFPM2, ZFX, ZMAT4, ZNF208, ZNF469, ZNF556, ZNF610, ZNF676, ZNF728, ZNF729, ZNF804A, ZNF831, ZNF865, ZSCAN4, ZSWIM2

Column: cd-22-0603_supp4.xlsx-CM_published_SMGs_prevalence-Supplementary_Table_4_CM_Published_SMGs_prevalence
Caption: Click here for additional data file
Genes (339): A1CF, ACCSL, ACD, ACSL3, ADAM28, ADAM7, ADM, AFF4, AKAP9, ANGPT1, ANKAR, AP2B1, APBB1IP, APC, ARID1A, ARID1B, ARID2, ARL16, ARMC8, ARMCX1, ASPM, ASXL2, ATF6, ATG4C, ATP11B, B2M, BAAT, BABAM2, BAD, BCL2L12, BCLAF1, BIRC6, BMP5, BRAF, BRD7, BRINP3, BRWD1, C6, CACNB4, CAP2, CAPN7, CAPZA3, CASP8, CASR, CATSPERG, CBL, CCDC18, CCDC28A, CCDC73, CCNE2, CCNQ, CD163, CD163L1, CD72, CD84, CDH6, CDH9, CDK4, CDKN2A, CENPE, CENPF, CEP152, CFAP53, CHD9, CHIC2, CIROZ, CLK1, CNOT9, CNTNAP2, COL3A1, COL9A2, CRHBP, CRNKL1, CTCFL, CTNNB1, CUL5, CWH43, CYP27A1, CYP3A5, CYRIA, DACH1, DCC, DDX17, DDX3X, DDX59, DGKI, DISC1, DISP1, DNAJC13, DPYD, DSG4, DST, DYNC1H1, EAF2, ECT2, EDN1, EIF1AX, EMG1, ESR1, EYA2, EZH2, FAM131B, FBXO16, FBXW7, FGFR2, FIRRM, FREM2, FRY, FSTL5, FYB2, GABRE, GHR, GINS1, GJB2, GNA11, GNAI2, GNAQ, GOLGB1, GRIN3A, GRM3, GSTZ1, GZMA, H3-3B, HCFC1, HERC2, HRAS, IARS2, IDH1, IL1R1, INMT, INTS6L, IRF7, ISX, ITGA4, ITGA5, JAK1, JAK2, JAKMIP2, JMJD8, KANSL1, KCNH2, KCNQ5, KDR, KIF2C, KIFAP3, KIT, KMT2A, KMT2B, KNSTRN, KRAS, KYNU, LARP1, LARP4B, LCK, LONP2, LPL, LRRC23, LRRC37A3, LY75, LYST, LZTR1, MACC1, MAGEC1, MAN1A2, MAP1B, MAP2K1, MAP2K2, MCTP1, MECOM, MEN1, MET, MFAP5, MGA, MLH1, MORC2, MPP7, MRPS31, MSH6, MSR1, MSRB3, MYCBP2, MYO9A, NACA, NCOA7, NDUFB9, NEU1, NF1, NIPBL, NOTCH2NLA, NPAP1, NPC1, NRAS, NTN4, ODAD2, OPTN, OR4K15, OXA1L, PADI2, PAX6, PBRM1, PCDH9, PCDHGA1, PCED1B, PDE1A, PDE7B, PDK4, PHF3, PHIP, PHLDB3, PIGK, PIK3CA, PLCB4, PLPP4, PLXNC1, POGZ, PPIAL4G, PPP1R13L, PPP2R5C, PPP6C, PRDM13, PRKAR1A, PSIP1, PSTPIP2, PTEN, PTGER3, PTPN11, PTPN3, PTPRK, PTPRR, RAB3IP, RAC1, RAPGEF5, RASA2, RB1, RB1CC1, RBP5, RCAN2, REEP5, REV1, REV3L, RGS7, RIC3, RIMS2, RLF, RNF170, RNF217, RNF40, RPL22, RPL38, RPL5, RPS27, RRAD, RSBN1, RUNX1T1, SACK1B, SEMA3E, SERPINB3, SETD2, SETD5, SF3B1, SFRP4, SGIP1, SI, SIGLEC12, SIGLEC8, SIPA1L2, SIRPB1, SIRPG, SLC15A2, SLC39A10, SLC4A8, SLK, SLTM, SNCAIP, SNX31, SPATA2, SPRED1, ST3GAL4, ST6GAL2, STAG3, STARD4, STAT4, STK24, STK26, STMN2, SV2C, SYTL2, TACC1, TAOK1, TAP2, TBC1D3B, TCF4, TCHH, TFEC, THBS3, THEMIS, TLR4, TMEM135, TMEM216, TMPO, TNC, TNFRSF11B, TNFRSF8, TNR, TP53, TP53I11, TP63, TPR, TPTE, TPX2, TRPC1, TRRAP, TTC21B, TTLL5, UPF3B, USH1C, USP34, USP6, USP9X, WDR12, WDR49, WHR1, YLPM1, ZBED2, ZFP91, ZFX, ZHX1, ZMYND8, ZNF195, ZNF251, ZNF292, ZNF385D, ZNF585A, ZNF595, ZNF680, ZNF684, ZNF695, ZNF813, ZNF92

Column: cd-22-0603_supp4.xlsx-CM_published_SMGs_prevalence-Unnamed_1
Caption: Click here for additional data file
Genes (14): BABAM2, BRINP3, CCNQ, CFAP53, CNOT9, CYRIA, FYB2, H3-3B, INTS6L, NPAP1, ODAD2, PCED1B, PLPP4, STK26

Column: cd-22-0603_supp4.xlsx-AM_SMG-Supplementary_Table_4_AM_SMG_analysis
Caption: Click here for additional data file
Genes (10): ARAP1, BRAF, FYB1, HLA-A, KIT, NF1, NOTCH2, NRAS, PTEN, TYRP1

Column: cd-22-0603_supp4.xlsx-MM_SMG-Supplementary_Table_4_MM_SMG_analysis
Caption: Click here for additional data file
Genes (8): BRAF, HLA-A, KIT, NF1, NRAS, SF3B1, SPRED1, TP53

Column: cd-22-0603_supp4.xlsx-UM_SMG-Supplementary_Table_4_UM_SMG_analysis
Caption: Click here for additional data file
Genes (18): BAP1, CARS1, CATSPER2, CYSLTR2, EIF1AX, EPPK1, GNA11, GNAQ, GPR151, KRTAP2-2, MUC5B, NBPF3, PLCB4, RPL5, SF3B1, TERT, TP53, UBIAD1

Column: cd-22-0603_supp2.xlsx-Fusions-Unnamed_7
Caption: Click here for additional data file
Genes (15): AGAP3, AGK, CAPZA2, CDH3, EML4, ERC1, FKBP15, GOLGA4, GOPC, GTF2IRD1, PARN, PPFIBP2, RAD18, TFG, TRIM24

Column: cd-22-0603_supp2.xlsx-Fusions-Unnamed_8
Caption: Click here for additional data file
Genes (5): ALK, BRAF, MET, RAF1, ROS1

Column: cd-22-0603_supp3.xlsx-Cutaneous_Noncoding-Unnamed_12
Caption: Click here for additional data file
Genes (385): ABHD11, ABHD2, ABRAXAS2, ACOT8, ADH5, ADIPOR1, AHCTF1, AHSA1, AIMP2, ALG10, ALG10B, ALG6, ALKBH4, ALYREF, ANAPC11, ANKRD16, APMAP, ARHGEF18, ARPC3, ARV1, ASPSCR1, ASXL2, ATP13A1, ATP5F1E, ATP5MK, BCLAF1, C11orf24, C12orf60, C19orf25, C19orf44, C1orf52, C21orf58, C5orf34, C6orf89, C8orf76, C9orf85, CALCOCO1, CAMTA1, CANX, CARS1, CCDC51, CCDC61, CCDC85B, CCDC9, CD2BP2, CDC20, CDC23, CDC37, CDC37L1, CDC40, CENPH, CEP20, CEP68, CEP85, CGGBP1, CHCHD2, CHMP1A, CIAO3, CLIC1, CLNS1A, CNNM2, COG6, COMMD4, COPG2, COQ10B, COX7C, CPD, CPTP, CSNK2A1, CUTA, CYBC1, DCAF7, DEPDC4, DERL1, DHODH, DHX16, DIAPH3, DIXDC1, DLGAP5, DMWD, DNLZ, DPH3, DPH7, EAF1, EDEM3, EEF2, EFCAB6, EIF2B1, EIF3H, EIF3I, EMC4, EMG1, ERCC4, ERGIC3, ERN1, ERP44, ETF1, EXOC4, EXOC7, FAM234A, FAM32A, FAM91A1, FBXL18, FBXL6, FBXO24, FBXW9, FEM1A, FEN1, FHOD1, FRG1, FTH1, FTSJ3, FUBP3, GALNS, GANAB, GDAP1, GIT2, GLYCTK, GMCL1, GNPTG, GOLT1B, GON7, GOSR2, GPATCH1, GSPT1, HGS, HINFP, HJURP, HSBP1, HSP90B1, HYCC1, ID2, IFT43, ILRUN, ING4, INO80B, INTS11, IQCK, IQGAP1, IREB2, ITFG2, JRKL, KATNB1, KDM5A, KHDC4, LDAH, LIN52, LRRC41, LRWD1, LYSMD1, MALSU1, MAP1S, MAPK8IP3, MCM5, MCRS1, MED31, MED8, MELK, METTL3, METTL6, MGAT2, MICOS10, MICOS10-NBL1, MIEN1, MINDY1, MOCS3, MORN1, MOSPD3, MRM2, MRPS27, MRPS31, MRPS33, MSH5, MTF1, MTRF1, MUL1, MYL12B, MYLIP, NCKAP5L, NDUFAF8, NDUFB9, NDUFS2, NELFE, NOC2L, NOL10, NOL7, NOP10, NOP53, NPC1, NSUN6, NTAQ1, NUBP2, NUDT1, NUFIP2, OAZ1, OSBPL8, PAIP2B, PARK7, PCF11, PCNP, PCNT, PDCD11, PDCD2, PDIA6, PES1, PGAP3, PHB2, PHF5A, PITPNB, PLPBP, PMS2, PNKD, POFUT2, POLDIP3, POLR2D, POLR2K, PPIL2, PPIL4, PPP1R10, PRRG2, PRUNE1, PSENEN, PSMB3, PSMC3, PSMC6, PSMD11, PSMD7, PTCD2, PTPN1, RABEPK, RABGAP1, RBM22, RDH13, RECQL, RER1, RFC2, RHBDD2, RNF185, RNGTT, RPE, RPF2, RPL13A, RPL18, RPL18A, RPL19, RPL29, RPL3, RPL34, RPL36AL, RPL37, RPL8, RPS10, RPS11, RPS13, RPS14, RPS18, RPS20, RPS27, RPSA, RRP12, RSL1D1, RSPRY1, RTEL1, RTF2, RUNDC1, SAR1A, SASS6, SCFD1, SCNM1, SCYL2, SDHAF2, SDHD, SECISBP2, SERBP1, SESN2, SETD6, SHKBP1, SIRT6, SKIC2, SLAIN2, SLC25A17, SLC30A6, SLC38A12, SLC52A2, SLC75A1, SMG8, SMIM7, SMUG1, SNRNP200, SNRPD1, SNRPD2, SNRPE, SP2, SPATA2, SPOUT1, SPPL2A, SPSB3, SRBD1, SRP19, SULT6B1, SUPT20H, SUPT4H1, SYCE3, SYF2, SYNJ1, SZT2, TAF12, TAF1C, TATDN1, TAX1BP1, TBC1D22A, TBC1D31, TDP1, TEDC2, TERT, TFIP11, TGS1, THOC3, TICRR, TIMM8B, TMA7, TMEM102, TMEM208, TMEM230, TMEM232, TMEM258, TMUB2, TOLLIP, TOMM22, TOMM40, TOR1AIP2, TOR1B, TPRG1L, TRAIP, TRMT10C, TRMT13, TSG101, TSR3, TSSC4, TTC13, TTC4, TTF1, TUSC2, TXLNG, TXNDC9, TYW1, U2AF1L4, UBE2W, UBL7, UBLCP1, UBR7, UBXN6, UBXN8, UMPS, UQCC1, UQCC4, URB1, USPL1, UTP11, UTP23, UTP3, VAMP3, VCPIP1, VIPAS39, VPS52, WDR46, WDR5B, WDR91, YAE1, YJU2, ZBTB26, ZC3H18, ZCCHC2, ZCCHC4, ZDHHC12, ZFP14, ZNF121, ZNF180, ZNF324, ZNF408, ZNF551, ZNF684, ZNF774, ZNF778, ZPR1
